Paper: PMC5776077
Source: Rummagene, which extracts columns of genes from supplementary tables. Genes are given as human symbols even where the study used another organism, and not in the table's order.

Column: v1.xml-Table_1-Gene
Genes (18): RABGAP1, COMT, HOXC4, DBH, ARHGEF3, PKN2, NOX4, CEP164, CFDP1, SYNPO2L, ZFAT, KDM5A, LACTB, STAB1, AFAP1, SLC4A1AP, ANKDD1B, AGBL2
